Paper: PMC7948465
Source: Rummagene, which extracts columns of genes from supplementary tables. Genes are given as human symbols even where the study used another organism, and not in the table's order.

Column: mmc7.xlsx-Sheet1-Kinase
Caption: JBC_JBC-2020-015285_16
Genes (42): CDK11B CDK13 CDK14 CDK16 CDK18 CDK2 CDK3 CDK4 CDK5 CDK7 CDK8 CDK9 CDKL1 CDKL2 CDKL3 CDKL5 CILK1 CLK1 CLK2 CLK3 CLK4 DYRK1A DYRK1B DYRK2 GSK3A GSK3B HIPK1 HIPK2 HIPK3 HIPK4 MAK MAPK1 MAPK10 MAPK15 MAPK3 MAPK7 MAPK8 MAPK9 NLK SRPK1 SRPK2 SRPK3
